Paper: PMC4865890
Source: Rummagene, which extracts columns of genes from supplementary tables. Genes are given as human symbols even where the study used another organism, and not in the table's order.

Column: ncomms11535.nxml--Gene
Caption: decreased expression, P<0.01, empirical Bayes moderated t-statistic (BtS); Fig. 3a; Supplementary Fig. 5a; Supplementary **Table 1**  Differentially expressed genes in Caco-2 cells following their HuMiX-based co-culture with LGG in comparison with in vivo dataEGR1CCL2SLC9A1UBDELF3CXCR4MYBL2PIM1CYP1A1GADD45BPILRBCDK9SOX4CEBPAPTGS2IGFBP2GSTA1CTNNB1TPD52
Genes (19): CCL2 CDK9 CEBPA CTNNB1 CXCR4 CYP1A1 EGR1 ELF3 GADD45B GSTA1 IGFBP2 MYBL2 PILRB PIM1 PTGS2 SLC9A1 SOX4 TPD52 UBD
